Paper: PMC8811261
Source: Rummagene, which extracts columns of genes from supplementary tables. Genes are given as human symbols even where the study used another organism, and not in the table's order.

Column: fgene-12-803606.nxml--Ensembl; fgene-12-803606.nxml--Symbol
Caption: is important in this network. Therefore, we consider these 10 SFs as key SFs. (**Table 2**)  Top 10 SFs for degree centralityLSM7SF3B5THOC7THOC3C1QBPPPIL1THOC1SNRPFEFTUD2WDR83
Genes (10): SNRPF, LSM7, EFTUD2, PPIL1, THOC1, WDR83, C1QBP, SF3B5, THOC7, THOC3

Column: Table1.DOCX-1-SYMBOL; Table1.DOCX-1-ENSEMBL
Caption: Click here for additional data file
Genes (398): MBNL2, NOVA1, KIN, NCBP1, INTS5, CWC15, RBM22, RNF40, ELAVL4, TOPORS, SNRPB2, SRRM1, DDX41, CELF6, SRRM2, LSM8, HNRNPH3, HNRNPDL, DHX15, DHX8, JUP, PPP1CA, TIAL1, NELFE, DHX35, DHX38, INTS6L, CCDC12, SRPK3, HNRNPU, PRPF6, PRP4K, MATR3, RAVER2, PABPC1, PTBP3, SRPK2, CCNQ, LSM5, DDX5, SF3B4, XAB2, PPIL1, SNRPB, CELF3, PPIL2, MTREX, CPSF6, SNRNP40, SNRNP35, RNF213, CLNS1A, RBM39, THRAP3, RBM47, LSM2, SMNDC1, PRPF40B, HNRNPAB, CRNKL1, TTC14, CD2BP2, GPATCH1, USP39, NRIP2, MAGOH, CDK10, SART1, SRSF9, DHX30, SF3B6, SNIP1, PRPF38A, PPIE, HSPA5, DDX21, CHERP, RAVER1, SMN1, SRPK1, RBM8A, LUC7L, PDCD7, HNRNPH1, CLK1, BUD13, RBM27, IK, FUS, HNRNPA2B1, HNRNPUL1, THOC2, ESS2, BCAS1, TFIP11, PRPF38B, PRPF4, WDR77, RBM15B, HSPB1, PCBP1, RBM45, HNRNPLL, BAG2, GPATCH3, TRIM24, ZCRB1, GEMIN5, INTS3, U2AF1L4, RBM17, ACIN1, CWC27, DDX39B, ZMAT5, HNRNPCL3, CWC25, DHX40, CFAP20, MSI2, ZFR, TAF15, DHX16, SNU13, PTBP2, DHX34, SF3B2, HNRNPF, EEF1A1, RBM7, ZC3HAV1, SRSF1, DDX27, SF3B1, AGGF1, PSIP1, NCBP3, FMR1, FUBP1, MOV10, SNRNP200, RBMS1, RNF20, SNRPF, DDX23, DHX9, PPIL3, C9orf78, INTS4, RBM5, RBM42, KHDRBS3, PTBP1, ILF3, PCBP4, CTNNBL1, DDX19A, TNPO1, BUB3, RBFOX2, ZC3H18, HNRNPUL2, DDX42, SF3A2, DDX1, NUMA1, TIA1, U2AF2, PUF60, SNRNP27, LSM10, ZBTB35, HNRNPH2, RBM4, FUBP3, RBMXL1, HNRNPR, HSPA8, ALYREF, DNAJC6, HNRNPA1, MFSD11, DHX57, C1QBP, ELAVL2, ZCCHC8, THOC6, TOE1, LSM6, ZCCHC10, ZC3H4, PCBP2, PQBP1, DDX3Y, SRSF2, CIRBP, SUGP1, ZC3H11A, NSRP1, PRPF40A, SRSF3, DDX3X, WBP4, HNRNPC, PRPF39, SRSF5, MBNL1, CDK12, RBM26, CCAR2, RBM3, YJU2, CWC22, SRSF7, PRCC, LSM3, RBM10, TRIR, ZRSR2, SDE2, PAXBP1, ELAVL1, YBX3, EIF4A3, UBL5, SRSF8, SAP18, SF3B3, CLK3, PPIH, SNRPA1, HNRNPL, SYNCRIP, ZNF346, CDC40, SLU7, U2SURP, IGF2BP3, CDC5L, CLASRP, PPP1R8, SNRPC, CLK4, HNRNPA3, SSB, ARGLU1, KHSRP, DDX50, PPIL4, RBM23, RBM15, ZC3H13, SF3A3, INTS7, PRPF18, CELF4, ILF2, PPIG, HNRNPD, YJU2B, NUDT21, WTAP, HSPA1B, MBNL3, SAP30BP, HNRNPCL1, CACTIN, SNRNP70, NAA38, QKI, INTS1, PRMT5, DDX19B, U2AF1, PLRG1, SNRNP25, RALYL, TRA2B, RBBP6, CELF5, NONO, GPATCH8, RBM4B, PPWD1, SRSF12, PRPF3, RNF113A, GRSF1, THOC1, CLK2, FRA10AC1, STEEP1, AQR, SRRT, SNRPE, SYF2, PRPF19, GPATCH11, RACK1, FRG1, LSM1, DDX6, CDK11A, PNN, SREK1, RBMXL2, WBP11, THOC5, RBM25, TOP1MT, DDX18, DDX17, ISY1, RBMX, SF1, PRPF8, ZMAT2, SRSF6, MSI1, ZNF830, YBX1, DNAJC8, SNRNP48, SEC31B, HNRNPM, BCAS2, SRSF10, CELF2, SNRPD2, LUC7L3, SMU1, SNRPD1, NCBP2, RNPS1, ZNF326, RBM14, NOSIP, ELAVL3, TRA2A, EIF3A, KHDRBS1, PCBP3, HTATSF1, SNRPN, SF3A1, INTS6, TXNL4A, DHX36, MFAP1, EFTUD2, SNRPD3, THOC7, VIRMA, WDR83, LSM7, BUD31, DDX39A, FAM32A, TCERG1, HSPA1A, SFPQ, FAM50A, PRPF31, LUC7L2, GEMIN2, CELF1, LENG1, SNW1, HNRNPA0, PPM1G, EIF2S2, SF3B5, GPKOW, SPEN, RALY, THOC3, SRSF11, NKAP, NOVA2, ZNF207, RNF34, RNPC3, SNRPA, FAM50B, SRSF4, CSN3, LSM4, RBMX2, DDX46, MYEF2, PSEN1, PHF5A, CCAR1, ZMYM3, HNRNPK, SNRPG, DDX20, SNURF
